Paper: PMC12443774
Source: Rummagene, which extracts columns of genes from supplementary tables. Genes are given as human symbols even where the study used another organism, and not in the table's order.

Column: DataSheet1.docx-0-Supplementary_Table_S1_List_of_68_ferroptosis_driver_genes_1
Genes (65): CYGB, CD82, PRNP, HILPDA, MBOAT1, RPL8, TLR4, TRIM21, ALOX12, GSTZ1, KEAP1, SAT1, METTL14, TGFBR1, TP53, ALOX5, COX4I2, CYB5R1, TIMP1, SNX5, YAP1, ACSL1, GJA1, MTDH, SLC1A5, DLD, MAP3K11, SLC39A7, CS, PRKCA, SLC38A1, LONP1, FAR1, SLC7A11, MTOR, PRKAA1, CHAC1, FADS1, FLT3, VDAC2, GSK3B, FTH1, DDR2, LIFR, SOCS1, MAPK9, DPP4, TFRC, EPAS1, FADS2, ELAVL1, SNCA, ALOXE3, G6PD, PRMT3, SLC25A28, CTSB, ATG7, GLS2, EMC2, TRIM46, ELOVL5, ALOX15, ALOX15B, SLC39A14
